Paper: PMC6276413
Gene lists read by software from the paper's tables and supplementary files (Rummagene). Names were converted to human gene symbols, whatever the organism studied; row order is not kept.

Column: 4283078.f1.docx-0-Gene
Caption: Supplementary Table 1: genomic characteristics of the 95 obesity-predisposing SNPs. Supplementary Table 2a: list of SNPs associated with circulating total cholesterol levels and related genotype codifications. Supplementary Table 2b: list of SNPs associated with circulating LDL-c levels and related genotype codifications. Supplementary Table 2c: list of SNPs associated with circulating HDL-c levels and related genotype codifications. Supplementary Table 2d: list of SNPs associated with circulating triglyceride levels and related genotype codifications. Supplementary Table 3a: multiple linear regression models explaining total cholesterol levels as the dependent variable. Supplementary Table 3b: multiple linear regression models explaining LDL-c levels as the dependent variable. Supplementary Table 3c: multiple linear regression models explaining HDL-c levels as the dependent variable. Supplementary Table 3d: multiple linear regression models explaining triglyceride levels as the dependent variable  Click here for additional data file
Genes (54): CTNNBL1 LYPLAL1 UCP2 ACSL5 CRY2 ADRB3 MTNR1B NPC1 ADRA2A APOA5 TCF7L2 LEPR TNFRSF11A SLC39A8 LEP CPEB4 ETV5 CLOCK ADCY3 NUDT3 FTO TNF TFAP2B STK33 FABP2 SEC16B AGTR2 UCP1 ALOX5AP PPARG ADRB2 AANAT PPM1K IRS1 PLIN1 UCP3 MC4R MTHFR NFE2L3 NEGR1 PPARGC1A ANKK1 GNPDA2 BDNF GNAS TMEM18 ABCB11 CNR2 SH2B1 FAAH QPCTL GNAT2 HTR2C MTCH2
